Paper: PMC11871311
Gene lists read by software from the paper's tables and supplementary files (Rummagene). Names were converted to human gene symbols, whatever the organism studied; row order is not kept.

Column: 41598_2025_Article_91285.nxml-Table_1-Target
Genes (9): CD44, FZD7, GAPDH, HNF1A, LIN7A, MMP2, MMP7, MMP9, VEGFA
